Paper: PMC3660556
Gene lists read by software from the paper's tables and supplementary files (Rummagene). Names were converted to human gene symbols, whatever the organism studied; row order is not kept.

Column: pone.0063597.s006.xls-Gene_family_members_all_547-Gene_Symbol
Caption: updated list of 547 melanoma-related genes by combining already existing knowledge and recent literature (**File S1**)  List of melanoma-related genes and gene families. A comprehensive and updated list of melanoma-related genes was created by combining genes and gene families derived from canonical KEGG Melanoma Pathway (map05218) to those proposed by recent melanoma WES or targeted sequencing papers (see File S2 for literature). Finally, the list comprised 56 melanoma-related gene families, for a total of 547 genes. Gene families were grouped according to signalling cascade or molecular function they belong to, in order to have a functional view of mutated genes and highlight particularly impacted molecular processes.(XLS)  Click here for additional data file
Genes (544): PTPN21 FGFR1 CCNB3 GPR27 MAPK13 ADGRA2 CDK16 SOX30 GNAI2 FLT3 PTPN12 FGF23 PIK3CB GPR21 CDK2 PTPN9 GPR20 GPR146 GPR6 CDH3 ADAMTSL3 FGF8 PTPRN2 PDGFD NRG2 FGF4 SOX5 ETV1 AKT3 SOX7 PTPRR ADAMTS20 FGF12 CDH9 GNAT3 SOX1 MAPK8 CDK4 GPR176 KRAS SOX6 FLT1 PTK2B SOX10 PTPN2 GNAI3 ADGRG7 CDK15 PIK3C2G GPR157 MAPK9 CDKN2A ADAMTS5 GNAZ GPR148 GPR55 PTP4A2 GRIN2D PLCB1 ETV7 CDK9 GPR75 PIK3CD CDH16 EPHB2 FGFR4 CDH12 CDHR4 ADAMTSL4 GPR119 SOX15 EPHA4 GPR52 EGFL7 GPR171 PTPRD ETS2 ADAM22 ADAMTS7 PIK3C2B EPHB1 CDK11A MET CCNB1 ADGRG5 PTPRO GPR108 PTK2 GPHRB PLCB3 MAPK10 ADGRF1 CDK11B MAPK3 GRM2 PLCH2 FGFRL1 IGF2 CDH13 PIK3C3 EPHB4 ADAM12 CCNB2 GPR31 FGF1 GPR3 PTPRG GRM5 NRG4 ADGRD1 MMP27 PLCB4 CCNA2 CCNI CDH6 BRCA2 EGFR CDK10 CCNI2 FGF16 PTPN5 CCNH ADGRG1 MMP16 GPRC5A GPR162 GPR37 GNA15 PDGFRA PTPN23 MAP3K7 SOX18 MMP28 E2F1 CDKN3 FGF17 GPR25 GPR61 CCNA1 CDH7 APC2 MAP3K9 EPHA2 MAPK1 FGF2 HACD4 E2F4 CDK5 PREX1 PLCZ1 CDH17 ADAMTS18 MAPK15 ADAMTS17 CDK19 IGFL1 CDHR3 EPHA3 ADGRG2 PTPRH PLCB2 MAP2K6 SPDEF EPHA10 PLCL2 PTP4A1 PLCH1 PTPN4 ATM GPR101 CDKN1B ETV6 PTPRE ADAM23 GPR152 ADAM17 GPRC5B EPHB6 MAP3K14 MAP3K3 SOX17 CDH8 GPR143 ADAM28 EPHB3 PIK3CG SOX9 PIK3C2A FGF9 CDK13 TRRAP ADGRA1 GPHRA CDH22 MMP2 PTPN14 MAP3K15 NRG3 ADAMTS15 GPR12 HACD3 PIK3R3 CCNC PTK7 PDGFRB SOX2 SOX12 GPR50 ADAMTS19 CDHR2 FGF20 BAD MDM2 MDM4 GRIN1 CCNYL1 GPR137C SLC52A2 MAP3K11 GPR84 CCNF GNA12 ETV3L CTNNB1 CDK14 ADAMTS6 GPR85 E2F8 MMP19 MMP14 FGFR2 ETS1 ADAM2 PTPRC GPR183 CCNT1 AKT2 PTGDR2 CCNY MMP21 CCNJ GPR149 PTPRQ CCNE2 GNAT1 ADAM9 GPR65 EPHA8 MMP11 CCNO SAXO6 ADAM8 SOX21 CCND2 PTPN20 GPR18 FGF13 PLCE1 CDH2 C5AR2 PLCG1 GRM7 PTP4A3 CDK18 GPR132 MAP2K1 GPR161 CDH10 GPR155 FGF19 ADGRG3 GPR151 GPR160 GPR137 PTPRS GNAT2 GRINA MAP2K5 GPR139 IGF2R GPR35 IGFL2 CCNL2 ADAMTS16 SLC52A1 SOX8 ADAMTS12 GPR174 TP53 MAP3K13 MAP3K4 MAP3K10 FGF5 GPR33 MAPK7 MAPK6 ADAMTS2 GNAO1 ADAMTS3 GRIN2C CDKN2C PTPN18 MAP3K6 GNAS EGFL6 GPR4 ADGRF5 GPR19 MMP8 E2F7 PIK3R5 MMP24 MMP3 FGF6 NRAS GPR26 ADGRF4 ADAM10 E2F2 MAP3K8 GRM4 CDK20 GPR153 BRCA1 MAPK14 CDKN1A PTPRJ PIK3R1 FGF21 ADAM33 PREX2 CDHR1 GPR88 IGFL3 GNA11 GPR39 CCNL1 MMP12 ADAMTSL2 PTPDC1 ADAM32 MAP2K4 SOX4 MMP1 PLCD4 CDHR5 PLCXD3 ETV2 PLCD3 CDH15 ADAMTS13 EPHA5 PTEN ADAMTS4 ADAMTS14 PTPRF GPRC6A MMP17 HACD2 GPR68 IGFL4 CDK7 ADAM7 CDH4 CDK6 FGF10 GPR173 MAPK12 GRIN2A CDK12 ADAM15 GPR87 ADAMTS1 ACKR5 GPR34 ADAMTS9 ADAMTSL1 PIK3R4 PIK3CA PDGFRL GPR141 PTPN3 ADAMTS10 EGFL8 ADAM11 GPR78 CDKN1C GRIN2B ADAM30 MMP7 PLCXD2 FGF14 GPR180 GPR62 GPR32 GPR37L1 PLCXD1 MAP3K2 E2F6 PIK3R6 ADGRF3 ADAM20 PTPN6 GPR156 PTPRM CDK8 FGF22 E2F3 PTPN1 IGF1 GPRC5D ERBB3 PTPN13 PTPRA MMP26 MMP13 CDH18 CDH24 CDH26 APC CDH11 MAP2K7 MAP3K12 PTPN7 GNA14 FGF18 ADAM29 GPR135 PLCG2 ETV5 CCNG1 MAPK11 EPHA6 PDGFC MMP25 ADAMTS8 GRIN3B HRAS SOX11 CDK3 MAP3K1 MMP9 ADGRD2 ADAM18 FGFR3 PTPRN EPHA1 GRM3 MAP2K3 CDK1 ADGRV1 CMKLR2 MAPK4 SOX13 PTPN22 PIK3R2 SOX14 ADAMTSL5 FGF7 PLCD1 GPR137B GNA13 CDH1 MAP3K5 CDH5 FGF3 CCND3 CDKN2D ERBB2 GRM6 ADAM19 MMP10 SOX3 CDH23 GPR22 GPRC5C BRAF IGFLR1 GPR82 CCNE1 GPR142 CCNG2 HGF MITF TTN IGF1R PTK6 MMP15 KIT HACD1 GRM1 FLT4 ETV3 ETV4 CCNK MAP2K2 CCNT2 EPHA7 E2F5 ARAF CDK17 GNAI1 ERBB4 MMP20 GRM8 GPR15 PTPN11 EGF GRIN3A PTPRCAP CDKN2B AKT1 ADGRG4 GPR83 PTPRB GPR158 PTPRU CDH20 FGF11 NRG1 PTPMT1 ADAM21 PTPRZ1 PTPRT GPR45 BAP1 PTPRK PLCL1 GNAQ GNAL GPR63 PDGFA GPR107 MMP23B CCNJL GPR17 RB1 ADGRG6 PDGFB CDH19 CCND1 ADGRA3 GPR150 GPR179

Column: pone.0063597.s006.xls-Gene_family_members_all_547-Gene_Family
Genes (28): CHDH MET EGFR TP53 HGF ZHX2 IGF1R APC PDGFRB HSPG2 EGF SPDEF KIT TRRAP ATM SLURP1 EPHA1 FLT1 BAP1 IGF1 PTK2B BAD MITF AKT1 PTEN RB1 CTNNB1 TTN
